Gene lists read by software from the paper's tables and supplementary files (Rummagene). Names were converted to human gene symbols, whatever the organism studied; row order is not kept.

Genes (939): A2ML1, ABCA5, ABRAXAS2, ABTB2, ACAP1, ACHE, ACP2, ACTBL2, ACTL10, ACTN2, ADAM19, ADAMTS1, ADAMTS14, ADAMTSL3, ADAMTSL4, ADCY6, ADGRL2, ADO, ADPRS, AEN, AFAP1L2, AFTPH, AKAP13, AKAP17A, ALG2, ALPG, ALPL, ALPP, ALS2, AMIGO2, AMMECR1L, AMOTL2, ANKLE2, ANKRD46, ANO1, ANXA2, ANXA3, AOC1, AP4E1, APCDD1, APOBEC3F, APOBEC3G, APOBR, APOC3, APOLD1, ARFGEF1, ARFGEF2, ARHGAP29, ARHGAP42, ARHGEF2, ARHGEF37, ARID3B, ARID5A, ARK2N, ARL14, ARL4C, ARL5B, ARMCX4, ARRDC2, ARRDC4, ASAP2, ASB2, ASPRV1, ASXL1, ATF5, ATG14, ATXN1L, B3GNT7, B4GALT4, BCAR3, BCL2L1, BCL2L14, BCL2L2, BDP1, BICRAL, BIK, BMP1, BMP2, BMP6, BMPER, BNC1, BRD1, BRD2, BRWD1, BRWD3, BTBD19, BTBD3, BTG1, BTG2, BTN2A1, C11orf68, C15orf62, C16orf54, C1orf74, C3, C3orf52, C4BPB, C6orf15, C8orf58, CAB39, CABLES1, CACNB1, CACNG6, CALML5, CAMK2N1, CAMKV, CAPN3, CARD10, CASP14, CASZ1, CCDC24, CCDC88C, CCDC9B, CCK, CCL17, CCN1, CCN2, CCND2, CCNJ, CCNL1, CCNT2, CD180, CD38, CD74, CDC42EP1, CDC42EP2, CDH16, CDH5, CDKN2B, CEACAM5, CEACAM6, CEACAM7, CELSR3, CEMIP, CFAP157, CGAS, CHD2, CHIC2, CITED4, CLCF1, CLDN1, CLIC4, CLIC5, CLIP4, CMTM7, COBL, COL27A1, COQ10B, CORO6, COXFA4L3, CPEB3, CPEB4, CPNE5, CPS1, CREB1, CRIM1, CRNN, CSF2, CSNK1E, CUEDC1, CUL7, CWC22, CXCL1, CXCL16, CXCL8, CYB5R1, CYP24A1, CYP2W1, CYP4F12, CYTH3, DAAM1, DAGLA, DAPK1, DAPK2, DAPP1, DCAF5, DCBLD2, DCP1A, DCP2, DDX20, DDX31, DDX47, DDX59, DENND1C, DENND2C, DENND3, DGKD, DGKE, DHRS9, DKK1, DLC1, DLL1, DMD, DNAJB2, DNTTIP1, DOCK5, DOCK9, DPEP2, DRAM1, DUSP1, DUSP5, DUSP7, DUSP8, DYNLT4, DYRK1A, ECM1, EDAR, EDN1, EGR2, EHD1, EHD4, EHF, EIF2AK3, EIF4ENIF1, EIF5A2, ELF3, ELFN2, ELK3, ELL, EML2, EMP3, ENC1, ENO3, ENTPD6, EPB41L5, EPC1, EPC2, EPHA2, EPPIN-WFDC6, EPS15, EPS8L1, ERBB3, ERBIN, ERCC6, ERCC6L2, ERO1A, ERRFI1, ESF1, ETS1, ETS2, EVC, EVI5, EXPH5, EYA3, F2RL1, F3, FAM13A, FAM167A, FAP, FBP1, FCAMR, FEM1B, FGD2, FGF1, FHAD1, FILIP1L, FLG, FLI1, FLRT3, FMR1, FNDC3B, FNTA, FOLR1, FOSB, FOSL2, FOXE1, FOXF2, FOXI1, FOXK1, FOXN2, FOXO3, FRAS1, FRMD3, FRMD4B, FRMD6, FSTL3, FUT1, FUT2, FYCO1, GAB1, GAB2, GABBR1, GABRP, GADD45B, GAST, GATA3, GATA6, GBGT1, GCC2, GCNT3, GEM, GET4, GFI1, GFOD1, GIMAP4, GJA5, GJB3, GJB5, GKN2, GNE, GNGT2, GOLM1, GPCPD1, GPR37L1, GPRC5A, GPX3, GRAMD2B, GRB7, GREB1L, GREM1, GRINA, GSG1, GSN, GTPBP2, H1-2, H2AC25, H2BC5, HAS2, HBP1, HDAC6, HEPHL1, HES7, HHEX, HIC1, HIVEP1, HIVEP2, HLA-DPA1, HLA-DRA, HMCN2, HMGA2, HPS4, HPS5, HRH1, HS3ST1, HSD11B1, HSD17B2, HSPA6, HTR1D, HYI, IBTK, ICAM1, IER2, IFFO2, IFNB1, IGFBP3, IGFL1, IKBKB, IKBKE, IKZF5, IL1B, IL1R1, IL1R2, IL23A, IL32, IL36G, IL36R, INHBA, INO80, INO80D, INPPL1, INSIG2, IRAK2, IRF2BP2, ITCH, ITGAM, ITGAV, ITGB5, ITGB6, ITGB7, ITIH6, ITPKC, ITPR3, ITPRID2, IVL, JAG1, JMJD1C, JPH2, KANSL3, KBTBD6, KBTBD7, KCNB2, KCNC4, KCNK1, KCNK5, KCTD11, KDM3A, KDM5B, KDM6B, KDM7A, KIAA0753, KIAA1549L, KIF13A, KIF13B, KIFC3, KLF3, KLK13, KLK7, KLK8, KMO, KPLCE, KPNA7, KRI1, KRT10, KRT16, KRT20, KRT23, KRT6B, KRT81, KRT9, KRTAP3-1, LAMA2, LATS1, LATS2, LAYN, LCAT, LCE1E, LCOR, LEMD2, LENG9, LETM2, LGI3, LHFPL2, LIMA1, LIMK2, LIPH, LPAR1, LPCAT4, LPXN, LRRC41, LRRC8A, LRRK1, LTA, LTBP2, LTO1, LY6K, LYNX1, LYPD2, LYST, MACC1, MAF, MAFK, MAN2A2, MAOA, MAP3K13, MAP3K9, MAPKBP1, MARVELD1, MAST4, MAU2, MB21D2, MCPH1, MDM4, MED1, MEOX1, MET, MFSD8, MICALL1, MIS12, MITF, MLH3, MLLT6, MMP19, MMP7, MOB3B, MOSMO, MST1R, MT1G, MT1H, MTF1, MTMR1, MUC16, MUC4, MYADM, MYC, MYEOV, MYNN, MYO1E, MYO5C, MYO6, MYOCD, MYSM1, NABP1, NATD1, NEBL, NECAP2, NECTIN2, NEDD4L, NEK9, NET1, NEURL1, NF2, NFAT5, NFATC2, NFKBIA, NFKBIE, NFXL1, NFYA, NHS, NID2, NKAIN1, NKX1-2, NLRP10, NMNAT2, NOC3L, NOS1, NPEPPS, NPPB, NR2F2, NRIP1, NT5C2, NTN4, NUAK1, NUDCD1, NUP153, NUPR1, NWD2, OCLN, OLR1, OSBPL10, OSBPL3, OSBPL9, OSER1, OSR2, OTOP2, OTUD4, OXSR1, P2RY11, P2RY6, PADI1, PADI2, PAEP, PALM, PAOX, PAPPA, PARD6B, PARP6, PATJ, PATZ1, PCDH1, PDE8A, PDGFB, PDLIM2, PDLIM5, PDP1, PDRG1, PDZK1IP1, PERM1, PGLYRP3, PGRMC2, PHC2, PHF10, PHF3, PHGR1, PHLDB2, PI16, PI3, PIAS1, PICALM, PIGR, PIK3C3, PIM1, PISD, PITPNC1, PLA2G2A, PLA2G2F, PLA2G4E, PLAC8, PLAT, PLEKHA6, PLEKHF1, PLEKHG3, PLEKHG5, PLEKHG6, PLK2, PLK3, PLXNA1, PLXNB2, PMEPA1, PNKD, PNPLA2, PNPT1, POLG, POLR3D, POU2F3, PPP1R10, PPP1R11, PPP1R12B, PPP1R15B, PPP1R3D, PPP4R1, PPRC1, PRDM1, PRMT2IP, PROSER2, PRR14L, PRR3, PRR9, PRRG1, PSCA, PSEN1, PSG1, PSG2, PSG5, PSG6, PSG9, PTK2B, PTK6, PTPN12, PTPN21, PTPRB, PTPRH, PTPRK, PTPRM, PTPRR, PXDC1, R3HCC1L, R3HDM4, RAB11FIP1, RAB3IP, RAB43, RALGPS2, RAP1GAP2, RAP2B, RAPGEF2, RAPGEF3, RARRES1, RASA2, RASSF3, RB1CC1, RBMS1, RDH13, RELA, RERE, RFC1, RGS20, RGS7, RHBDL2, RHOF, RIOK3, RIPK1, RLF, RLIM, RNASE1, RNASE7, RND3, RNF111, RNF114, RNF144B, RNF19A, RNF38, RNF39, RORA, RPTN, RRAD, RREB1, RSF1, RTKN2, RTL10, RTL6, RUNDC1, RUNX1, RXRB, RXRG, RYR2, S100A7, S100A8, S100A9, S100P, SAA1, SAA2, SACK1A, SACK1E, SACK1F, SAMD4A, SAV1, SBNO2, SCD5, SCGB1A1, SEC14L1, SECISBP2, SELENOS, SEMA3A, SEMA7A, SERPINB10, SERPINB2, SERPINB3, SH3BP4, SH3RF1, SH3TC1, SHROOM3, SIDT1, SIK1, SIK3, SIPA1L1, SIRPB2, SIRT1, SIX4, SKIL, SLC12A4, SLC15A4, SLC17A5, SLC25A23, SLC25A25, SLC25A37, SLC25A45, SLC26A9, SLC30A1, SLC35A3, SLC35E4, SLC35F2, SLC38A12, SLC39A13, SLC5A1, SLC6A14, SLC7A7, SLC9A2, SLC9A7, SLC9A8, SLC9B2, SLK, SMAD3, SMCR8, SMG7, SMIM13, SNAI1, SNAPC1, SNAPC4, SNX16, SNX25, SNX33, SOS2, SOX4, SPATA2, SPATS2L, SPINK6, SPOCD1, SPOPL, SPRN, SPRR3, SPTB, SREK1IP1, SRF, SRGAP1, SSC4D, SSH2, ST6GALNAC5, ST7L, STARD13, STAT5A, STC2, STEAP4, STIM1, STK17A, STK38L, STK4, STOML1, STRN3, STX16, SUCO, SUGP2, SUN1, SUPT6H, SUSD2, SUSD6, SYNPO2L, SZT2, TADA2B, TAF4B, TAGLN, TAP2, TARS3, TAS1R3, TBC1D22B, TBCC, TBX3, TCN1, TCP11L2, TEAD1, TEKT1, TFAP2A, TFE3, TGFB2, TGFBR2, TGIF1, TGM2, THAP1, THBS1, TICAM1, TIMP3, TLCD1, TLNRD1, TLR1, TLR4, TLR6, TMC4, TMCC1, TMCC3, TMEM217, TMEM41A, TMEM52B, TMEM63A, TMEM87B, TMOD3, TNF, TNFRSF11B, TNFRSF21, TNFSF18, TNS4, TOB2, TOGARAM1, TOR4A, TP53INP2, TP53RK, TRAF2, TRAF3IP3, TRAF4, TRAPPC6B, TREML2, TRIB1, TRIM31, TRIM35, TRIM39, TRIM66, TRIM8, TRIO, TRIOBP, TRMO, TRMT44, TRMT5, TRNT1, TRPV3, TSC22D2, TSPAN1, TSPAN11, TSPAN2, TTC17, TTC9, TUFT1, TXK, TXNIP, UACA, UBAP1, UBE2H, UBE2W, UBN2, UBR2, UGCG, UPF2, UPK1B, USP20, USP24, USP36, USP43, USP53, USP54, UTP14C, UTP25, VGLL3, VILL, VSIR, VTCN1, VWA5B2, WASL, WDR45, WDR48, WDR81, WDR89, WEE1, WFDC2, WFDC3, WHAMM, WNK4, WNT7A, WWC1, WWC2, YEATS2, YRDC, ZBED1, ZBED2, ZBTB1, ZBTB34, ZBTB39, ZBTB43, ZBTB6, ZC3H4, ZC3H7B, ZFHX2, ZFP36L1, ZFP57, ZFX, ZFYVE27, ZHX2, ZKSCAN8, ZMIZ2, ZMYM5, ZMYND8, ZNF12, ZNF121, ZNF133, ZNF14, ZNF146, ZNF165, ZNF185, ZNF217, ZNF292, ZNF317, ZNF318, ZNF331, ZNF335, ZNF33A, ZNF33B, ZNF343, ZNF365, ZNF394, ZNF408, ZNF43, ZNF44, ZNF460, ZNF485, ZNF514, ZNF517, ZNF554, ZNF592, ZNF623, ZNF644, ZNF649, ZNF670, ZNF696, ZNF697, ZNF7, ZNF704, ZNF710, ZNF747, ZNF790, ZNRF3, ZSCAN12, ZSCAN29, ZSCAN9, ZXDB
Column: oncotarget-08-90730-s004.xlsx-unique_genes_in_Venn_Diagrams-Table_S3
Caption: the 8fwb_untreated comparison were selected as uniquely regulated genes. Unique genes were listed in **Supplementary Table 3**

Genes (1209): AARS1, ABAT, ABCA2, ABCB8, ABCB9, ABCC1, ABCG2, ABHD10, ABHD4, ABLIM1, ABTB3, ACACA, ACACB, ACAD10, ACADS, ACADSB, ACAP2, ACAP3, ACAT1, ACBD6, ACER3, ACO2, ACP3, ACP6, ACSL1, ACTR1A, ADAM23, ADCY9, ADD1, ADD2, ADGRB2, ADGRG1, ADGRL1, ADK, AFDN, AGFG2, AGPAT4, AHCYL1, AIFM1, AK3, AKAP6, AKR1A1, AKR1B1, AKR1B10, AKR1C1, AKR1C2, AKR1C3, AKR7A2, ALAD, ALCAM, ALDH1B1, ALDH3A2, ALDH3B2, ALDH7A1, ALDH9A1, ALDOC, ALG14, AMFR, AMMECR1, AMZ2, ANAPC5, ANK3, ANKH, ANKRD22, ANKRD29, ANLN, ANP32E, AP1B1, AP2A1, AP3B1, APC, AQP10, AQP3, ARF3, ARHGAP1, ARHGAP33, ARHGEF16, ARHGEF19, ARL15, ARL4D, ARL6IP5, ARNT, ARPC1B, ARSK, ARTN, ARV1, ASCC3, ASF1B, ASIC2, ASPM, ATAD2, ATP1B1, ATP2A2, ATP2B1, ATP2C2, ATP5F1D, ATP5IF1, ATP5MC1, ATP5MC3, ATP6V0A1, ATP6V0E2, ATP6V1B2, ATP7A, ATP9A, ATPAF2, AUH, AURKB, B3GLCT, B4GALNT1, B9D1, BACE1, BAD, BAG2, BBOX1, BBS2, BCAS4, BCAT2, BCL7C, BCL9, BCR, BDH1, BDNF, BLOC1S6, BLTP2, BLVRA, BLVRB, BPNT1, BRAT1, BRCA1, BTBD2, BUB1, C14orf132, C1orf21, C20orf96, C5, CA14, CA2, CABLES2, CACNB3, CACYBP, CALHM2, CAMK2G, CAMK4, CAMKMT, CARHSP1, CASK, CASKIN2, CAT, CAVIN2, CBLB, CBR1, CBX2, CC2D1A, CCDC22, CCDC28B, CCDC34, CCDC69, CCDC88B, CCM2, CCNA2, CCNB2, CCNE1, CCNE2, CCNJL, CCNYL1, CCT5, CD109, CD14, CD37, CD99L2, CDC23, CDC25C, CDC27, CDC42BPA, CDC42BPG, CDC42SE1, CDC42SE2, CDC45, CDC6, CDCA3, CDCA5, CDCA7, CDH11, CDH13, CDH23, CDH24, CDK16, CDK18, CDK2, CDK2AP2, CDKN2C, CDT1, CENPF, CENPI, CENPN, CENPO, CENPP, CENPU, CEP41, CEP55, CEP70, CEP78, CERKL, CERS3, CERS4, CERS6, CFAP263, CFH, CFL2, CHAF1A, CHAF1B, CHCHD10, CHCHD3, CHD1L, CHD4, CHST14, CIZ1, CKAP2, CKAP5, CKB, CLCN3, CLINT1, CLIP2, CLSPN, CLSTN1, CLTC, CLTCL1, CNNM4, CNOT12, CNTNAP1, COASY, COL18A1, COL4A1, COL4A2, COL4A6, COL8A2, COLGALT1, COMT, COMTD1, COPG1, COPRS, COPS3, COPS4, COPZ2, CORO1A, CORO2A, CORO2B, COX11, COXFA4, CPAP, CPD, CPLX1, CPNE2, CPOX, CPSF4, CPT1A, CPT1C, CRABP2, CREB3L2, CRIP2, CRKL, CROT, CS, CSRP2, CSTA, CTNNBIP1, CUL1, CYB561, CYB5R5, CYP1B1, CYP39A1, CYP4F11, CYRIA, DAG1, DAP, DBNDD1, DCAF6, DCAKD, DCHS2, DCTN3, DCXR, DDB2, DDIAS, DDN, DDX46, DENND1A, DENND5B, DERA, DGCR2, DHTKD1, DHX29, DIPK1A, DKK3, DLAT, DLD, DLG3, DLGAP5, DMAC2, DNA2, DNAJB4, DNAJC10, DNAJC21, DNAJC22, DNM1, DNMT1, DNMT3B, DPM3, DPYD, DPYSL3, DSC3, DSCC1, DSEL, DSG2, DTL, DTWD2, DTYMK, DUS1L, DUSP9, DYNC2I2, DYNLL2, E2F1, E2F7, E2F8, ECI1, ECI2, EDC4, EDIL3, EEF1A2, EEF2K, EEIG1, EEIG2, EEPD1, EFNA4, EFS, EGFL7, EHD2, EHD3, EIF2D, ELAVL1, ELAVL2, ELMO3, ELOVL5, ELP1, ELP4, EML4, EMP2, ENDOD1, ENGASE, ENO2, ENTPD4, ENTREP3, EPAS1, EPB41, EPB41L1, EPHA3, EPHX1, EPHX2, EPN1, EPRS1, ERC1, ERCC6L, ERF, ERGIC1, ERI3, ERMP1, ERP27, ERV3-1, ESPN, ESRP1, ESYT1, ETFDH, EVPL, EXO1, EXOC4, EXTL2, FADS3, FAF1, FAF2, FAM111B, FAM161A, FAM171B, FAM219A, FAM222A, FAM241B, FAM81A, FAM8A1, FANCA, FANCG, FANCI, FAR2, FASTK, FASTKD1, FBN2, FBXL16, FBXO2, FBXO21, FBXO36, FBXO9, FDXR, FECH, FEN1, FGF13, FGFR4, FHOD1, FIBCD1, FKBP5, FKBP9, FLOT2, FLVCR1, FMC1-LUC7L2, FOXJ2, FOXM1, FOXRED1, FRRS1, FSCN1, FSD1, FTL, FTO, FZR1, G3BP2, G6PD, GABRA3, GALK1, GALM, GALNS, GALNT1, GALNT11, GAMT, GAPDH, GAS2L3, GCLM, GCNT1, GDF11, GDF6, GDPD3, GDPD5, GET1, GFM2, GGA2, GGT6, GINS3, GINS4, GJA3, GJB2, GJB6, GLE1, GLS2, GLTP, GM2A, GMCL1, GMPPA, GNA12, GNAI1, GNAO1, GNB5, GNG11, GNPAT, GNPTAB, GOLIM4, GOT2, GPATCH11, GPD1L, GPI, GPNMB, GPR107, GPRIN1, GPS1, GPSM2, GPX2, GRB14, GRB2, GRTP1, GSDME, GSR, GTF3C3, H2AX, HACD4, HADH, HADHA, HADHB, HAT1, HAUS8, HDAC1, HDAC3, HDHD3, HELLS, HERPUD1, HEXIM1, HIP1R, HK1, HLTF, HMCES, HMG20B, HMGB3, HMGN5, HMMR, HNRNPAB, HOOK1, HOXD10, HPGD, HRNR, HS2ST1, HSD17B4, HSDL2, HSPA4L, HSPB3, HTRA1, HYOU1, IARS1, IARS2, ICMT, ICOSLG, ID1, IDE, IDH1, IDH2, IFT122, IGSF3, IGSF9, IKBIP, IL13RA1, IL17RE, IL20RA, IL20RB, IL27RA, IL6R, IMMT, IMPA2, IMPDH1, INKA1, IQCE, ISCU, ISOC1, ISYNA1, ITGAE, ITGB1BP1, ITM2C, JDP2, KAT2A, KATNAL1, KCNAB2, KCNH2, KCNJ8, KCNS3, KCTD10, KCTD3, KDELR3, KHDRBS1, KHK, KIAA0319, KIAA0930, KIDINS220, KIF11, KIF14, KIF18A, KIF18B, KIF1B, KIF21A, KIF2C, KIF4A, KIF4B, KIFAP3, KIFC1, KLC3, KLHL4, KNL1, KNTC1, KREMEN1, KREMEN2, KRT5, KRTCAP3, LAMP2, LAMTOR4, LARGE2, LARS1, LDB1, LDOC1, LGR4, LIG1, LIMCH1, LITAF, LMAN1, LMNB1, LMNB2, LMO4, LNPK, LONP2, LOXL2, LPAR3, LPCAT1, LPGAT1, LRP4, LRPAP1, LRRC20, LRRC45, LRRC58, LRRCC1, LYPD1, LYPD6, LZTS1, MAD1L1, MAD2L2, MAFA, MAGED1, MAGEE1, MAGI3, MAGT1, MALSU1, MAMDC2, MAN2A1, MANEA, MAP1A, MAP1B, MAP2K6, MAP3K12, MAP3K6, MAP4, MAPK1, MAPK3, MAPK9, MAPRE2, MAPRE3, MARK1, MATK, MBNL3, MBOAT7, MCCC2, MCM10, MCM2, MCM3, MCM4, MCM6, MCRIP2, MCTP1, MCUB, MDFIC, ME1, MED16, MEGF8, MEGF9, MEN1, METTL3, METTL9, MFAP2, MFN2, MGAT5, MLLT11, MME, MMGT1, MMP1, MMS19, MN1, MOCOS, MORN4, MOXD1, MPC2, MPHOSPH9, MPP1, MPP2, MRGBP, MRPL24, MRPL41, MRPS5, MRPS7, MSH2, MSH6, MSI2, MSN, MSRB1, MSRB3, MTCH2, MTPN, MXD3, MXRA5, MXRA7, MYB, MYBL2, MYH10, MYLK, MYO5A, MYORG, NAAA, NAB2, NAP1L2, NARF, NASP, NCAPG2, NCAPH, NCKAP5, NDRG1, NDRG3, NDUFS1, NDUFS3, NDUFV1, NEGR1, NEK2, NES, NEURL1B, NFASC, NFATC3, NFIA, NFIC, NGFR, NHERF1, NHLRC4, NHSL3, NIBAN1, NIPSNAP1, NLRP2, NME3, NME4, NMNAT3, NMRAL1, NNT, NPL, NPLOC4, NPNT, NQO1, NRG4, NRGN, NRM, NRSN2, NSF, NSMCE1, NT5M, NTPCR, NUBPL, NUCB1, NUCB2, NUCKS1, NUDT11, NUDT16L1, NUDT21, NUDT22, NUDT8, NUF2, NUMBL, NUP133, NUP205, NUP210, NUP93, NXPE3, NXPH4, OAF, ODF2, OGDH, OLFM1, ORAI2, ORC1, OSBPL5, OSBPL6, OSBPL7, OSBPL8, OTULIN, OXCT1, PABIR2, PACSIN1, PACSIN3, PAK1, PAK4, PAK6, PALLD, PANX2, PAQR4, PARP1, PARPBP, PARVB, PAXX, PBK, PBX3, PCBD1, PCCA, PCDH18, PCDHGA11, PCDHGA12, PCLAF, PCOLCE2, PCTP, PCYOX1L, PCYT1A, PCYT1B, PCYT2, PDE4A, PDE7A, PDGFD, PDIA4, PDK3, PDPN, PDSS2, PECR, PELI3, PEPD, PEX13, PEX19, PFKFB2, PFKL, PGM1, PHF13, PHKA1, PHKB, PHTF1, PHTF2, PI4KA, PIAS2, PIAS3, PIDD1, PIGS, PIK3C2B, PIK3C2G, PIMREG, PIN1, PITPNM1, PITRM1, PKIA, PKIG, PKMYT1, PKN3, PLA2G4A, PLCB3, PLCE1, PLEKHB2, PLEKHH3, PLEKHJ1, PLK1, PLOD1, PLOD2, PLSCR4, PLTP, PLXND1, PNKP, POLA2, POLD1, POLE, POLH, POLR2C, POMGNT1, PON2, POP5, POPDC3, POR, PPA2, PPFIBP2, PPIA, PPIL2, PPIP5K2, PPM1H, PPP2R1A, PPP2R3A, PPP3R1, PPP4R4, PPP6R1, PRADC1, PRC1, PRCP, PRKACA, PRKACB, PRKAR1B, PRMT7, PRPF31, PRPSAP1, PRRC1, PRTFDC1, PRXL2A, PRXL2B, PSAT1, PSMB2, PSMC2, PSMC5, PSMD1, PSMD11, PSMD12, PSMG3, PSPH, PSTPIP1, PTGFRN, PTGS1, PTPN18, PTPN23, PTPRZ1, PXDN, PYCARD, PYCR2, R3HCC1, R3HDM1, RAB1A, RAB26, RAB29, RAB31, RAB36, RAB38, RAB3D, RABEP2, RAC3, RACGAP1, RAD51, RAD54L, RADX, RALBP1, RALGPS1, RANBP1, RAPGEF5, RAPGEFL1, RARG, RAVER1, RBBP7, RBBP8NL, RBM38, RCAN3, RDX, RECQL4, REEP1, REEP4, RETREG1, REX1BD, RFC2, RFC4, RFTN1, RGS10, RGS11, RGS14, RGS3, RHBDD2, RIMS3, RIN1, RITA1, RNF128, RNF130, RNF24, RNPEP, ROCK2, ROGDI, ROM1, RPA1, RPGRIP1L, RPRD1A, RPS23, RPS6KB2, RRM1, RRM2, RTL8B, RTN4IP1, S1PR5, SAC3D1, SAE1, SAFB2, SAP130, SAR1B, SASH1, SCARA3, SCFD2, SCMH1, SCN9A, SCP2, SCRN2, SDC1, SDF2L1, SDHA, SEC24C, SEC24D, SEL1L, SELENOH, SELENOI, SELENON, SELENOW, SEMA3F, SEMA4A, SERGEF, SESN1, SESN3, SFRP1, SFXN1, SFXN5, SGCB, SGCE, SGSH, SH3GLB2, SHC1, SHCBP1, SHMT1, SHMT2, SHROOM2, SHTN1, SIAE, SIRPA, SIVA1, SKA1, SKA2, SKIDA1, SLC10A7, SLC12A8, SLC16A7, SLC1A3, SLC1A4, SLC22A3, SLC25A1, SLC25A12, SLC25A13, SLC25A22, SLC27A1, SLC27A3, SLC27A4, SLC2A4RG, SLC30A5, SLC33A1, SLC35C1, SLC35D1, SLC35F3, SLC35G1, SLC38A10, SLC38A4, SLC38A6, SLC39A10, SLC39A11, SLC47A2, SLC6A6, SLC7A11, SLFN11, SLFN13, SMAP2, SMARCC2, SMARCD2, SMARCD3, SMC1A, SMC4, SMO, SMYD3, SMYD5, SNAP29, SND1, SNRNP25, SNRPA, SNTB2, SNX10, SNX29, SORCS2, SORL1, SPA17, SPATA33, SPATS2, SPICE1, SPINDOC, SPINK5, SPON2, SPR, SPTLC3, SRD5A1, SRD5A3, SREBF1, SRP68, SRPX, SRRT, SSH3, SSX2IP, ST6GALNAC2, ST6GALNAC4, STON2, STRBP, STT3B, STX10, STXBP4, SUCLG1, SUFU, SUOX, SWI5, SYK, SYNGR3, SYNM, SYT12, SYT7, TANC2, TANGO2, TBC1D13, TBC1D16, TBC1D5, TBCD, TCEA3, TCF19, TCF4, TCHH, TCOF1, TCTN2, TDRP, TEAD2, TEDC2, TELO2, TENM4, TFDP1, TFDP2, TFRC, TGFB1, TGFBI, THAP7, THBD, TIMELESS, TIMP4, TIPRL, TK1, TKFC, TKT, TLCD4, TLL2, TMCC2, TMED10, TMEM106C, TMEM107, TMEM109, TMEM117, TMEM131, TMEM131L, TMEM14A, TMEM164, TMEM169, TMEM175, TMEM237, TMEM38A, TMEM59L, TMEM79, TMEM9, TMEM98, TMPO, TMPRSS11E, TMTC3, TMX4, TNNT1, TNS1, TOP1MT, TOP2B, TOR2A, TP53BP1, TP53I11, TPRG1, TRAPPC12, TRIB3, TRIM3, TRIM59, TRIM6, TRIP13, TRMT2A, TRUB2, TSC22D3, TSEN34, TSEN54, TSPAN13, TSPAN17, TSPAN9, TTC1, TTC13, TTC28, TTL, TTYH3, TUBB3, TUBG2, TUBGCP5, TULP3, TUSC3, TWIST1, TWSG1, TYMS, UBAC1, UBE2I, UBE2L3, UBE2O, UBFD1, UBR7, UCK1, UCK2, UFD1, UGGT1, UGT8, UNC119, UNC13B, UNC45A, UNG, UPK2, UPK3B, UQCRB, UQCRC2, USB1, USP35, USP5, VAV3, VCP, VEGFB, VEPH1, VMA22, VPS45, WASHC5, WDFY2, WDHD1, WDR41, WDR62, WDR76, WDR91, WFS1, WHRN, WNT10A, XK, XYLT2, YARS1, YWHAG, ZBED3, ZDHHC23, ZHX1, ZHX3, ZMYM3, ZNF219, ZNF608, ZNF618, ZWINT
Column: oncotarget-08-90730-s004.xlsx-unique_genes_in_Venn_Diagrams-Unique_genes_in_Fig_2E_and_2F_the_Venn_Diagrams
Caption: the 8fwb_untreated comparison were selected as uniquely regulated genes. Unique genes were listed in **Supplementary Table 3**

Genes (50): ABCA4, ABCA5, ACTBL2, AGPAT4, AKR1C3, APCDD1, APOLD1, ARL14, BATF2, C3, CAMK4, CAVIN2, CD274, DHRS9, FA2H, FAM171A1, FGF13, FLG, HACD4, HSPB3, IFI44L, KLHDC7B, LCE5A, LCN2, LGALSL, LY6G6C, MUC4, MYEOV, NEURL3, NGFR, OLR1, PARD6B, PHGR1, PMEPA1, PSG5, PTPRG, RAB26, S100A7, SEMA4A, SERPINB3, SIRPB2, SLC7A11, SNX10, SPTA1, SSC4D, TCN1, TLCD4, TTC9, ZFP57, ZNF608
Column: oncotarget-08-90730-s007.docx-0-Gene_Symbol
Caption: then we combined both importance rankings together to obtain the merged gene ranking list (**Supplementary Table 6**)

Genes (1214): ABCA12, ABCC4, ABCD3, ABL2, ABTB1, ACE2, ACLY, ACO1, ACOT1, ACOXL, ACSL3, ACSL4, ACSL5, ACSS2, ADAM19, ADAM8, ADAMTS6, ADAR, ADCY4, ADGRA3, ADGRF1, ADGRF4, ADGRG6, ADISSP, ADRB2, ADSL, AFAP1, AFF1, AFF4, AGAP1, AGL, AGO4, AGPAT5, AGPS, AHCYL2, AIM2, AKT1S1, ALDH18A1, AMOT, AMPD3, ANGPTL2, ANGPTL4, ANKEF1, ANKIB1, ANKRD1, ANKRD10, ANP32A, ANTXR2, AP1G1, AP5Z1, APLN, APMAP, APOL1, APOL2, APOL3, APOL6, ARB2A, ARHGAP11A, ARHGAP18, ARHGAP25, ARHGAP26, ARHGAP31, ARHGAP35, ARHGEF10, ARHGEF28, ARHGEF3, ARID4B, ARMC6, ARMCX1, ARMCX3, ARNT2, ARRB2, ASAP3, ATF3, ATOSB, ATP10D, ATP11A, ATP13A3, ATP2B4, ATP8A2, ATP8B1, ATPSCKMT, ATXN7L1, AURKA, AUTS2, AXL, B3GALNT1, B3GNT3, B4GALT5, BACH1, BAMBI, BASP1, BATF2, BCAT1, BCCIP, BCO1, BHLHE40, BICD2, BICDL1, BIRC2, BIRC3, BIRC5, BLNK, BLZF1, BMAL1, BMAL2, BMP7, BRF1, BRI3BP, BRICD5, BSDC1, BST2, BTBD7, BTC, BTK, BTN3A1, BTN3A2, BTN3A3, BUB1B, C19orf38, C1orf116, C21orf91, C5orf15, C8orf33, CACNA1H, CACNG4, CAD, CALB1, CALCOCO1, CALML4, CALU, CAMK2A, CAMKK1, CAMSAP1, CAND1, CARD6, CASP10, CASP7, CBX5, CBX6, CCDC3, CCDC82, CCDC85A, CCDC85C, CCL22, CCL5, CCNF, CCNG2, CCNY, CD1D, CD274, CD2AP, CD47, CD55, CD7, CDC20, CDCA2, CDCA7L, CDCA8, CDCP1, CDH2, CDH4, CDH8, CDIN1, CDK17, CDKN1A, CDKN3, CDR2, CDR2L, CEACAM1, CENPM, CEP20, CERCAM, CERK, CERS3, CFB, CFLAR, CGN, CH25H, CHD3, CHKA, CHLSN, CHML, CHN2, CHRM3, CHST11, CIMAP1B, CITED2, CLCA2, CLCN6, CLEC17A, CLIP1, CLN8, CLTRN, CLUH, CMPK2, CMTM4, CMTR1, CMTR2, CNTN1, CNTNAP2, COBLL1, COG3, COL4A4, COL5A1, COL8A1, CPA4, CPEB2, CPNE8, CPT1B, CREB5, CREBL2, CREBRF, CSDE1, CSF1, CSNK2A1, CTDSPL, CTIF, CTNNAL1, CTPS1, CTSB, CTSO, CTSS, CUL3, CUX1, CXCL10, CXCL11, CXCL9, CXXC5, CYB5D1, CYCS, CYLD, CYP26B1, CYP2J2, CYP4B1, CYP4V2, CYTH1, DAB2IP, DARS2, DBP, DCLRE1C, DCUN1D2, DCUN1D3, DDAH2, DDO, DDX3X, DDX60, DDX60L, DEPDC1B, DESI1, DESI2, DFFA, DGKG, DHODH, DHRS11, DHRS3, DHX58, DISP2, DLG1, DLK2, DLX2, DLX3, DLX5, DNAAF5, DNAJB9, DNASE1, DNHD1, DNMBP, DOCK11, DOK3, DPYSL2, DSG4, DTX3, DTX3L, DUOX1, DUOX2, DUOXA1, DUSP16, DUSP4, DUSP6, DYNLT3, DYRK1B, DYRK2, DYSF, E2F2, EARS2, EFCAB14, EFNA3, EFNB2, EGR1, EIF2AK2, EIF2AK4, ELFN2, ELL2, ELOVL7, EML5, ENAH, EPHB2, EPN3, EPSTI1, ERAP2, ESM1, ETV3, ETV5, ETV7, EXOC3L1, FA2H, FAABTP, FADS2, FAH, FAM111A, FAM117A, FAM168A, FAM168B, FAM171A1, FAM20B, FAM20C, FARSB, FAS, FAT3, FBXO39, FCHO2, FDPS, FEM1C, FGD3, FGD6, FGF2, FGF5, FGFR2, FGFR3, FHOD3, FKBP14, FKBP4, FLT4, FMNL2, FN1, FNDC3A, FNIP1, FOS, FOSL1, FOXN1, FOXRED2, FRS2, FSD1L, FXYD3, FYB1, FZD1, FZD2, FZD4, FZD8, GABARAPL1, GABPB2, GADD45A, GALNT10, GALNT18, GALNT2, GANC, GAS2L2, GAS7, GATA2, GATAD2A, GATD1, GBP1, GBP2, GBP3, GBP4, GBP5, GBP7, GCA, GCH1, GCLC, GDA, GFPT1, GIMAP2, GINS2, GJB4, GLB1L2, GLCCI1, GMEB2, GNB1L, GNB4, GNG4, GNS, GOLGA7B, GORASP2, GPAM, GPC1, GPNMB, GPRC5B, GRAMD1B, GRB10, GRHL3, GRIK2, GRIP1, GSDMB, GSE1, GSPT1, GTF3C2, GTF3C4, GYS1, H2AC6, H2BC21, HACD2, HACD4, HAPLN3, HBEGF, HBS1L, HDAC5, HDAC9, HDX, HELZ2, HERC4, HERC5, HERC6, HES2, HEY1, HIP1, HIPK2, HLA-B, HLA-E, HLA-F, HMGCR, HMGCS1, HNF4G, HNRNPA0, HNRNPUL1, HOMER2, HOXA3, HOXB9, HOXC12, HOXC13, HPDL, HRH2, HSD17B11, HSH2D, HSP90AA1, HSPA12A, HSPA2, HSPB8, HTATIP2, HTATSF1, HTR3E, HTR7, HYAL1, ID3, ID4, IDH1, IDI1, IDO1, IDUA, IFFO1, IFI16, IFI27, IFI35, IFI44, IFI44L, IFI6, IFIH1, IFIT1, IFIT2, IFIT3, IFIT5, IFITM1, IFNGR2, IFNL1, IGF2, IGFBP6, IGSF9B, IL15, IL15RA, IL18R1, IL1A, IL2RG, IL33R, IL6, IL6ST, IL7R, ILF3, INCENP, INPP4B, INPP5A, INSIG1, IPO5, IPO9, IQGAP3, IQSEC3, IRF1, IRF7, IRS2, IRX2, ISG15, ISG20, ITGA1, ITGA2, ITGA4, ITGA5, ITGB8, ITPRIP, ITPRIPL2, IVL, JADE2, JAG2, JAK2, JUN, JUND, KANK2, KAZN, KCNH3, KCNN1, KCTD12, KDM1A, KDM1B, KDM6A, KHNYN, KIF15, KIF1C, KIF20A, KIF23, KIF3C, KIRREL1, KIT, KITLG, KLF13, KLF2, KLF4, KLF6, KLF7, KLHDC7B, KLHL13, KLHL21, KLHL24, KLHL36, KLK10, KLK11, KLK14, KRT17, KRT80, L1CAM, LACC1, LACTB, LAMB2, LAMP3, LAP3, LCE5A, LCN2, LDLR, LFNG, LGALS8, LGALS9, LGALSL, LGMN, LGR6, LIF, LIMK1, LIPG, LMBR1, LMO2, LMO7, LONRF1, LPIN1, LRATD1, LRATD2, LRP10, LRP2, LRPPRC, LRRC3, LRRC38, LRRC7, LSS, LTBP3, LUZP2, LXN, LY6G6C, LYRM7, MAEA, MAFF, MAN1A1, MAN1A2, MAP3K10, MAP4K4, MAP7D3, MAPKAP1, MARCKS, MARCKSL1, MASTL, MATN2, MBP, MCL1, MCM5, MDGA1, MED13, MED20, MEPCE, METAP1, METRN, METTL16, MFAP5, MFGE8, MICAL2, MICB, MINDY2, MLEC, MLKL, MLST8, MMP2, MOB3C, MOCS2, MOV10, MPIG6B, MPP7, MPPED2, MRC2, MRPL19, MRPS18B, MRPS22, MRTO4, MSMO1, MTDH, MTHFR, MTMR11, MTREX, MUC1, MVD, MVP, MX1, MX2, MXD1, MYBBP1A, MYD88, MYH14, MYLIP, MYO1G, MYO5B, MYPN, N4BP1, NAA15, NACC2, NALCN, NAMPT, NANOS1, NAT10, NAV3, NCAPD2, NCAPD3, NCF2, NCLN, NCOA5, NCOA7, NCOR2, NCR3LG1, NCS1, NDC1, NDST1, NECTIN1, NECTIN4, NEDD1, NEDD9, NEFM, NEK7, NETO2, NEU1, NEURL3, NFASC, NFE2L3, NFIX, NFKB2, NFKBIZ, NHLRC3, NID1, NIPAL1, NKX3-1, NLE1, NLN, NLRC5, NLRP1, NMI, NOCT, NOD1, NOL6, NOP14, NOTCH3, NPC1, NR1D1, NR2F1, NR4A1, NR4A2, NRARP, NRP1, NSD2, NT5C3A, NT5DC2, NT5E, NUAK2, NUB1, NUDT5, NXN, NXPE3, OAS1, OAS2, OAS3, OASL, ODC1, OLFML2A, ONECUT3, OPA1, OPN3, OPTN, ORAI3, OSBP2, OSMR, OTUD1, P2RX7, P2RY2, PABPC4, PACSIN2, PAFAH1B1, PAICS, PANK3, PANX1, PAPSS2, PARD6G, PARP10, PARP12, PARP14, PARP3, PARP9, PATL1, PBX1, PBXIP1, PCDH7, PCDHAC2, PCGF5, PCSK5, PCSK9, PCYOX1, PCYT1B, PDCD1LG2, PDCD2, PDGFC, PDHA1, PDLIM7, PDP2, PDXK, PDZD2, PDZD8, PEG10, PER2, PFAS, PFKFB3, PFKM, PGAM5, PGBD5, PHACTR4, PHF11, PHF20, PHGDH, PHLDA1, PIK3AP1, PIK3CA, PIK3IP1, PITPNM2, PITPNM3, PITX1, PJA2, PKN1, PLA2G12A, PLA2G4C, PLAAT2, PLAAT4, PLAU, PLAUR, PLB1, PLCG2, PLCXD3, PLEKHA2, PLEKHA4, PLEKHA7, PLPP2, PLPP4, PLSCR1, PLXDC2, PLXNA2, PLXNA4, PMAIP1, PMEPA1, PML, PMPCA, PNPLA8, PNPO, PNRC1, PODXL, POF1B, POGLUT3, POLA1, POLK, POLR2B, POLR3B, POP1, PPM1K, PPP1R14C, PPP1R15A, PPP1R18, PPP2R2B, PPP2R2C, PPP2R5B, PPP2R5C, PPWD1, PRDM8, PREPL, PRICKLE4, PRKAR2A, PRKCA, PRKCQ, PROM2, PRR11, PRR15, PRSS22, PRSS23, PSMB9, PSPC1, PSRC1, PSTPIP2, PTAFR, PTGER4, PTGES2, PTGS1, PTGS2, PTK7, PTP4A2, PTPN11, PTPRE, PTPRF, PTPRS, PUS1, PVR, PXK, PYCR3, QNG1, QRICH2, RAB11FIP5, RAB3IL1, RAB8B, RAD18, RAET1E, RAET1L, RARA, RASGRP3, RBM12, RBMS2, RCC1, RCN2, RDH11, REC8, RELB, REPIN1, RET, RETREG3, RETSAT, RFC5, RFLNB, RFX5, RGS12, RGS2, RHEBL1, RHOBTB3, RICTOR, RIGI, RIMKLB, RIPK3, RIPK4, RIPOR2, RMI1, RNF122, RNF144A, RNF149, RNF152, RNF168, RNF19B, RNF217, RNF43, ROBO1, ROBO3, ROBO4, RORB, RP2, RPL23, RPP25, RPS19, RPS6KA1, RPS6KA3, RPS6KC1, RRAGC, RRM2B, RRP1B, RRP9, RSAD1, RSAD2, RTL9, RTN4R, RTP4, RUBCN, RXRA, S100A3, S100A9, SACK1D, SAMD11, SAMD9, SAMD9L, SAMHD1, SAPCD2, SAR1A, SAT1, SBNO1, SCARB2, SCD, SCN3A, SCNN1A, SCPEP1, SDC3, SDC4, SDCBP2, SDK1, SDR16C5, SEC14L2, SECISBP2L, SECTM1, SEL1L3, SEMA3C, SEMA5A, SEMA6B, SEPSECS, SEPTIN4, SERPINB1, SERPINB13, SERPINB8, SERPINE1, SERPINE2, SETD7, SFXN2, SH2D5, SH3BP5L, SH3KBP1, SH3PXD2B, SH3RF3, SH3TC2, SHFL, SHISA5, SHROOM4, SIPA1L2, SKP2, SLAMF7, SLC12A2, SLC12A7, SLC15A3, SLC16A13, SLC16A3, SLC1A1, SLC22A23, SLC23A2, SLC25A11, SLC25A28, SLC25A36, SLC26A2, SLC29A1, SLC29A3, SLC2A12, SLC2A13, SLC30A4, SLC35A5, SLC36A1, SLC38A9, SLC41A2, SLC5A6, SLC66A2, SLC6A8, SLC71A1, SLC7A1, SLC7A8, SLC8A2, SLFN12, SLFN5, SMAD5, SMAD6, SMARCA5, SMARCC1, SMC5, SMTNL1, SNAI2, SNN, SNX10, SNX5, SNX9, SOAT1, SOAT2, SOCS3, SOD2, SOST, SOWAHC, SOX12, SOX9, SP100, SP110, SP140L, SP8, SPAG5, SPAG9, SPC24, SPG11, SPOCK1, SPRR1A, SPRY2, SPRY4, SPTA1, SPTBN5, SPTLC2, SQLE, SQOR, SREBF2, SRGAP2, SRPK2, STAC, STAMBP, STAMBPL1, STARD4, STARD5, STAT1, STAT2, STAT3, STEAP3, STIM2, STING1, STK10, STON1, STRIP2, STX11, STXBP1, STYK1, SULF2, SUMO2, SUSD4, SVIL, SYNDIG1, SYNE1, SYNE3, SYT1, SYT2, SYTL4, TACC3, TAF15, TAP1, TAPBP, TAPBPL, TBC1D1, TCF20, TCF3, TCF7L1, TCFL5, TCN2, TDRD7, TEF, TENM3, TENT5A, TENT5B, TEP1, TEX261, TFPI2, TGFA, TGM1, TGM2, TIMM21, TIMM44, TIMM50, TIMP2, TINAGL1, TIPARP, TIPE1, TLDC2, TLE3, TLR3, TM7SF3, TMBIM1, TMC7, TMC8, TMEM135, TMEM154, TMEM168, TMEM171, TMEM200A, TMEM219, TMEM62, TMEM63C, TMF1, TNC, TNFAIP2, TNFAIP3, TNFAIP8, TNFRSF10A, TNFRSF10B, TNFRSF10D, TNFRSF14, TNFRSF8, TNFSF10, TNIK, TNIP1, TNS3, TOB1, TOP2A, TP53INP1, TP63, TP73, TPCN1, TRAF1, TRANK1, TRIM14, TRIM21, TRIM22, TRIM25, TRIM26, TRIM38, TRIM5, TRIM69, TRMT1L, TRMT61A, TRPC4, TSC22D1, TSPAN15, TTLL12, TUBA4A, TXLNG, TYMP, TYSND1, UBASH3B, UBE2L6, UBE3D, UBE4B, UBL3, UBTF, ULK2, UNC119B, UNC5B, URB1, URB2, USP11, USP13, USP18, USP22, USP6NL, USP7, UTP4, VANGL1, VANGL2, VAPB, VDR, VEGFA, VEGFC, VPS18, VPS26B, VPS37B, WARS1, WASHC4, WBP2, WDFY1, WDR19, WDR3, WDR4, WDR44, WDR47, WDR5, WNT7B, XAF1, XDH, XPR1, XRN1, XYLT1, YPEL5, YY1, ZBED4, ZBTB21, ZBTB32, ZC3H12C, ZC3HAV1, ZCCHC2, ZDHHC7, ZFP36, ZFP36L2, ZFYVE1, ZFYVE26, ZMAT3, ZMIZ1, ZMYND15, ZNF107, ZNF114, ZNF160, ZNF24, ZNF274, ZNF28, ZNF304, ZNF319, ZNF320, ZNF350, ZNF37A, ZNF426, ZNF484, ZNF488, ZNF532, ZNF561, ZNF646, ZNF664, ZNF75A, ZNF766, ZNFX1, ZNRF1, ZSWIM4, ZSWIM8
Column: oncotarget-08-90730-s003.xlsx-DGE_8fwb_untreated_significant-Differential_Gene_Expression_DGE_analysis_results
Caption: regulated genes and their Differential Gene Expression (DGE) analysis statistics can be found in **Supplementary Table 2**

Paper: PMC5710881 (part 1 of 2)
